Paper: PMC7615632 (part 1 of 3)
Source: Rummagene, which extracts columns of genes from supplementary tables. Genes are given as human symbols even where the study used another organism, and not in the table's order.

Column: 44161_2023_295_MOESM4_ESM.xlsx-filtered_markers_Lymphoid-Unnamed_2
Genes (1628): PKM, SHFL, PARPBP, ENTPD1, IRF1, GHITM, FAM89B, CENPH, SPRY2, RPL21, UQCRQ, ATP5MC1, ZEB2, SRP9, CD244, EVI2A, RBMS1, PRDM1, HTATIP2, FTL, BATF, FGFBP2, PPP1CC, IGFBP7, TLK1, ERH, MAD2L1, RHOF, PTTG1, ARHGDIB, MZT2A, TPT1, ESCO2, TIGIT, PSAP, RASSF1, COPS3, FXYD5, CHMP2A, MACROH2A1, TGFB1, GRAP2, S100A11, GALM, PSTPIP1, TMEM106C, CHCHD2, MCUB, HSPB1, COMMD7, JPT1, CISD1, PLK1, RPL7A, RASSF5, PLEKHF1, PCMT1, ASPM, MYH9, CBX3, RFC2, CD320, GPR171, MPC2, RAB8A, LITAF, TCF19, TSHZ2, ICOS, CHEK1, PPA1, ARL6IP1, SESN3, MAP3K8, RHBDD2, MCM6, HLA-A, STK10, SLC4A10, RPS28, ZWINT, IFNG, LIMA1, TUBB, GLRX, ATM, RPL37, UHRF1, MT-ND3, P2RY10, LST1, FOS, CTSD, SP100, DUSP1, PTGER4, ITGB3BP, IFI6, MGST3, TXN, TMEM9B, PGK1, LMAN2, AGTRAP, RIPOR2, GSTO1, SELPLG, RHOH, CXCR4, PMAIP1, BAX, IDI1, ACTL6A, IKZF2, HNRNPD, ATP5MC3, TTC39C, LAGE3, SPC25, KLRG1, AKIRIN2, SLA, PGAM1, ARL6IP6, PNRC1, RPL4, LMNA, LGALS9, AP2S1, OSTF1, WDR76, ADAR, MTHFD2L, CXCR6, ITGB7, SUB1, ITGAE, KIR2DL3, CCDC107, MT-ND1, AHNAK, CTSW, CIP2A, SOCS3, NDUFB2, TPR, CD74, NPRL2, NDC80, RSAD2, CKAP2, ITM2C, ACTN4, CNP, SATB1, SERPINB1, SAE1, NR4A1, PTMS, SH2D1A, CMTM7, CARHSP1, ARHGAP30, CYTH1, PAXX, NKG7, GAPDH, VBP1, XAF1, LAIR2, PRDX6, COX5A, TMED9, NME1, MATK, CDV3, RABAC1, TOB1, POMP, THEMIS2, NTMT1, BRK1, SLA2, RNASEH2B, CD59, NDUFA6, ITM2A, ATP5MG, CFL1, NAA50, ISCA1, RIGI, GADD45A, TK1, FEN1, MRPL11, CREM, MIB2, IER3IP1, PPP1R15A, RACK1, CCL4L2, GATA3, H2AZ2, ZDHHC12, SURF4, TYROBP, RGCC, CD55, GMNN, SPC24, TMEM109, SLC15A4, DHFR, FIBP, ABCB1, USP1, RPS3A, ACYP1, CBX5, ARHGAP11A, FRMD4B, LYST, RBX1, TAGAP, MTCH2, STARD3NL, MT-CO3, LGALS1, RPL3, PSMC1, FBXO5, RPS27L, CLTA, SPOCK2, DEPDC1B, ARID5B, CCT4, CNN2, PLSCR1, GZMA, RPL23, CTBP2, LSP1, RUNX3, TOP2A, RPS9, LEPROTL1, IL2RA, TMSB4X, CACYBP, CST7, PMVK, RNF19A, LIMS1, HLA-DQA1, CCR7, RPL7, TMEM70, CEMIP2, CDKN1B, IL2RB, VPS37B, PIP4K2A, EIF5A, PPIB, PDCD4, TSTD1, RPS2, CD27, CDK4, TRAF1, SRP19, ITGB1BP1, SERBP1, CD8B, AKR1C3, RNF213, HLA-DRA, EIF3H, MGAT4A, IFI44, GIMAP5, TAGLN2, PSME1, SUPT4H1, FCER1G, NDFIP2, PPP1R2, LRR1, TRAPPC1, SRP14, ATP5IF1, AKAP13, ADD3, NDUFB7, RAD51C, PSMA7, PTPN18, ABI3, SAT1, FAS, RPL29, CD69, TMEM107, CELF2, ITGAL, TIAM1, AOAH, PHF19, RPS6, MIEN1, IFI27L2, SEPTIN7, EZR, GLIPR2, GNA15, HLA-C, GTSE1, CENPM, SMC4, UBE2A, SRSF10, SIT1, PEBP1, ZAP70, CD2BP2, GSTK1, FOXP3, SRSF7, DNAJC9, MCL1, MIS18BP1, JUNB, TSC22D3, LYPLA1, AURKB, SH2D2A, LSM7, HMMR, FKBP8, POLR2K, NDUFA2, SDF2L1, NONO, RPL24, NCAPH2, RPL8, CD83, CHAF1A, TIMM8B, H2AX, TUBA4A, MYO1F, ALOX5AP, NFKBIA, SNRNP25, RPL36, IFNGR1, CD3D, PABPC1, GSDMD, GYPC, CHMP5, ARL4C, IVNS1ABP, SEM1, HIGD2A, PSMB10, RPL22, TLE1, APOLD1, EEF1A1, CDC42EP3, ZFAND6, RGS10, AKNA, RPS23, C1orf35, MYBL1, CD48, POP7, RPS13, VSIR, TRAT1, ILF2, NDUFA12, TNFSF8, RAPGEF6, PTP4A2, LSM3, PPIH, DUSP5, ZNF831, ADRB2, GABARAPL1, SNRPD3, TLE5, NASP, POC1A, APLP2, PHTF2, IL18RAP, IFI44L, NDUFB6, PTPN12, IMPDH2, RAB27A, ADSL, NUDC, ANAPC11, N4BP1, GBP5, EMP3, SRSF2, JAML, FLNA, CD200, HELZ, HAT1, KLF6, ZBTB16, MYL12A, RPA2, HOPX, SEC61B, COX8A, EGR1, NAXE, CKS1B, KIF15, GNG10, PDIA6, TNFAIP8, CNIH1, THEMIS, CORO1A, NUF2, SSRP1, PDLIM1, BUD31, TOMM7, DEK, CD63, RANBP1, PRPS1, ODF2L, KLRK1, MZT1, RAD21, UPP1, PET100, SEC11C, TADA3, RAB11FIP1, PSMB1, CEP78, SLFN5, TRABD2A, UBE2C, MSN, ANXA1, HADH, ITGA4, SF3B6, MT-ND4, SRSF4, PLIN2, SPCS2, HNRNPA2B1, REEP5, PTGER2, NAA38, APOBEC3G, MT-CO2, CALM1, KIFC1, NUB1, PARK7, SARDH, PLAAT4, BAZ1A, RBCK1, PTGDS, TRIR, UGP2, ARF6, PLAC8, PRELID1, VPS29, SAMSN1, KLRD1, DNAJB1, SMCO4, NUCLEOLIN, KIR2DL4, ARID5A, CXCL13, PHF11, CRIP1, TPST2, NOP56, PPP4C, DUSP4, PLP2, IRF8, TMEM243, IFIT3, NAP1L1, REL, TBC1D10C, BTG3, CAPG, LSM5, IL6ST, ICA1, RPLP1, NME3, SAMD3, HNRNPC, CXCR3, SMCHD1, KIF22, TSEN54, CDK2AP2, ARPC4, RPS4X, ENSA, PPP1CA, TC2N, IER2, ANKRD28, NCAPG, RPL37A, SELENOS, SLC25A5, C12orf57, NABP1, THADA, PBXIP1, EIF3E, PSMA1, CENPN, RGS1, MAD2L2, PCLAF, GIMAP6, HCST, SH2D1B, SGO2, USP18, UQCC2, CENPW, PASK, RFC1, MAL, PRDX2, CD4, RHOA, RFC5, CFLAR, STAM, ARPP19, PTPN11, RAP1A, GADD45G, SNRPB, DYNLRB1, MT1X, STOML2, IFIT5, HMGB3, RPL11, NUDT5, SKAP2, RTN3, VAMP8, MT-ND2, ZNF292, CD84, FOSB, YPEL5, NFKBIZ, SUMO3, RPL31, TPI1, DDT, SLAMF1, MYL12B, MANF, NGRN, VIM, PSMB6, MRPS24, PDIA3, NUDT1, KLF2, ARPC5, RAN, CLU, G6PD, C12orf75, IFITM1, MAST4, PSMA4, RRM1, RTP4, ATP6V1F, BCL2L12, S1PR5, RACGAP1, IL10RA, LAPTM5, BPGM, CDC6, RPL5, HNRNPA3, KLRC2, GADD45B, MXD3, NOP53, TXK, POLR2L, MBD4, ACAA2, FAM3C, NPM1, C1orf162, NUCB2, MZT2B, HSPD1, SLC25A6, P4HB, DNAJB6, HACD3, ANXA5, SEPTIN1, S1PR4, PPM1K, CHST12, RILPL2, BOLA3, TNFRSF14, EEF1E1, METTL8, GIMAP4, ID3, SERPINB9, RPL12, RPL34, DDX60, RPL26, MX2, UQCRH, UNG, PRC1, NDUFS8, HACD1, RPL18A, H4C3, ARHGEF3, HERC5, PIM1, NSD3, EOMES, HNRNPF, IL16, DPP4, MYADM, COXFA4, CMC1, FTH1, ARPC2, CTSA, LSM2, CCL5, MAF, CKAP2L, MRPL12, SNRPE, IL7R, CLSPN, SEC11A, CDCA7, MIF, MRPS16, TMPO, GPATCH8, TECR, PTPRC, CMC2, HNRNPAB, GPR65, EIF5, GINS2, CBX1, TYMP, RNASEH2C, EBP, SLBP, RPSA, LAIR1, PHF5A, TPX2, ATP6V0E1, PIK3IP1, TNF, ATP6AP2, BAZ1B, FAM111A, CKLF, GNG4, OFD1, SLC2A3, UQCRB, ADRM1, RPS3, RPS18, JUN, DTYMK, XRCC5, CD226, ATP6V0B, CRTAM, DRAP1, PBK, AURKAIP1, IL23R, SERINC5, BACC1, TANK, KLRC3, CD58, TNFRSF18, H3-3A, NCAM1, MKI67, ZNF331, VDAC1, MIIP, NME2, CDK2, TMSB10, LDHB, PARP9, STAT2, ADGRE5, PDE4B, STAG3, PFDN5, ADTRP, ELOC, SAMHD1, C1orf21, HRH2, TUBG1, CD82, IL4I1, RNASET2, DUSP16, POLE3, RPS25, ATP5F1E, NFE2L2, S100A6, RPS6KA1, TROAP, ACADVL, GPR183, COPS9, CEBPD, PCBP2, EIF4EBP1, APOBEC3H, TFDP1, NDUFB11, PRSS23, CDCA4, ENY2, MCM3, RMI2, LY6E, HSH2D, HLA-DRB1, PDE4D, CTLA4, VAMP5, TACC3, PLAAT3, SNRPA, NUCKS1, STING1, IFI16, COPE, CCL4, COX7C, UBB, MAGEH1, MRPL52, RPS15A, ST13, ATP5F1C, SNRPG, ATAD5, ANXA2R, BBLN, TMCO1, TXNIP, MRPL51, CENPK, LMO4, CEP55, NFKBID, NDUFA7, COX6B1, OXNAD1, PARP10, CDC42, CLIC3, CX3CR1, KRT86, SYNE1, CITED2, LCP2, LAT, NUDT21, OAS1, LAMTOR5, BSG, BRCA1, KPNA2, S100A10, DUSP2, NEDD8, CHMP1B, CCDC34, CCNG2, PRKCH, ORMDL2, STAT3, YWHAB, ARL4A, CEP57, RPL39L, RBPJ, PRDX5, TBC1D4, ATP5PF, SPN, MT1F, WDR83OS, YWHAH, PVALB, RAD51AP1, RPS29, NCF1, GSTP1, SCAND1, CYBA, C1orf56, DHRS3, NCOR2, BZW1, EVL, GYG1, BIRC5, USP15, SIRPG, SH3YL1, MYOM2, SEPTIN6, HMGN1, PILRB, MCM10, PSMB8, LDHA, RPL30, EIF3G, BTLA, EML4, CD3G, HINT2, SOD1, MCM5, XRCC6, HMGB2, RAB5IF, IL21, CDKN1A, KLRC1, CLIC1, C1GALT1, CD3E, APOBEC3C, EEF1B2, FCRL6, OASL, SH3GLB1, LASP1, MPRIP, HDAC1, EPSTI1, SFXN1, RPL35, CD8A, FAU, LBH, CIAO2B, PSMC3, TNFRSF1B, RPS12, DLGAP5, HLA-B, AZI2, UFM1, MTDH, FOXO1, POLR2G, ARL5A, PRF1, PSIP1, SERF2, CAP1, EMB, SSNA1, CSTB, PTGDR, CES1, DOK2, TMED10, AREG, NMI, TUBA1C, CD53, GBP1, HDAC2, PYHIN1, SGO1, CTSB, LPAR6, MTPN, RBBP7, PALM2AKAP2, ORC6, CYRIB, STAT1, GK5, ACTR3, ARL6IP5, POLR3K, NCF4, APMAP, IMMT, PTPN6, CORO1B, ROMO1, CKS2, CDT1, RPS5, UBE2B, NDUFA9, RPS16, NCR1, PIK3R1, CD79B, CDK1, CCL3L1, RPS15, MAPK1, ISCU, CALM3, EIF2AK2, IKZF3, NAMPT, IRF2BP2, YWHAQ, SAMD9L, COX6A1, S100A4, PRMT2, IDH2, LAT2, KIF20B, SPRY1, ERP29, PRDX3, POLD3, TNFRSF25, CD47, TMED2, ZFP36L1, RNF7, CSNK2B, RPN2, BEX3, TERF2IP, RPS14, ATF7IP2, NDUFV2, HCLS1, ADAM8, TMEM123, ANXA2, HELB, BTG1, TLE4, TBCB, DDX60L, SRI, CD99, SYPL1, MRPS6, DSTN, BEX4, TCIRG1, SKAP1, LAPTM4A, HLA-DRB5, CD44, LUC7L3, RPS8, PARP8, BLOC1S1, COX6C, HLA-DPA1, TMIGD2, PTGES3, ZNHIT1, SNRPD1, HSPE1, RAD51, TMEM59, YBX1, CCNA2, LAMP1, ZNF683, RPL35A, MTHFD1, PLEKHA1, MELK, GBP2, DCXR, OAS2, CCT8, B2M, DUSP10, MND1, GUSB, RPS21, LCP1, PPIA, ID2, NDUFC1, NUTF2, GTF3C6, UQCR11, STOM, PRIM1, VRK1, KPNB1, NDUFB10, HLA-E, FERMT3, RSL1D1, CD96, CAPZB, PSMA5, SCP2, GNLY, EFHD2, STK38, JTB, TMEM50A, DDIT4, SUZ12, BIN2, PFKFB3, CTSC, CENPE, NOP10, ANP32E, AQP3, HSBP1, F2R, IRF7, PAFAH1B3, CDCA8, HLA-DQB1, IDS, CHMP4A, ATAD2, CDC42SE1, DNAJC15, TCF25, TIMP1, NUSAP1, KRTCAP2, NDUFS6, UBE2N, PTPN22, TTC38, BTN3A2, GGH, RHOG, MT-CO1, EEF1G, FASLG, CALR, CLDND1, ZC3H12A, CD38, CENPF, VOPP1, NDUFB3, LDB2, NHERF1, SP110, BUB3, RAB29, FGR, ASF1B, BARD1, SHISA5, AHI1, CCT2, SLC25A3, PRR5L, PELI1, PSMB2, LAP3, PPP2R5C, BCL11B, DTL, OCIAD2, NCR3, SH3BP5, ADGRG1, HAPLN3, GIMAP1, KIR3DL2, ATP5MK, TCF7, TYMS, TPM4, UBE2T, ITGB1, RAP1B, YEATS4, RPS4Y1, GZMM, HDDC2, ISG15, HSPA1B, PTPN4, MAP1LC3B, EIF2S3, COTL1, RPL28, GUK1, CDCA5, BST2, PDLIM2, MTHFD2, CD5, IFIT2, HNRNPR, GPX4, SMAP2, FANK1, TNFSF14, ATP6V0C, EIF3L, GTF2F2, LSM4, HJURP, CCL20, CDKN2A, PHLDA1, NCOR1, GNG5, ZFP36, BRCA2, CAPZA1, PIN1, GZMK, ACOT7, G0S2, SFT2D1, TBX21, NINJ1, RHEB, SYTL3, ERGIC1, LSM6, GGCT, SRSF9, CAPN12, PGM2L1, COMMD8, RNF167, RPA1, DNAJB9, FLT3LG, MOB4, H2AZ1, ATP5MF, NT5C3A, PSMD13, CAPN2, IFT25, VASP, TSPO, FKBP11, CALM2, CCDC12, TENT5C, GIMAP7, RPL10A, EXOSC8, MBP, GDI2, UQCR10, PLEK, CD40LG, ZBP1, RPS7, LAG3, ZNRF1, FMNL1, LEF1, RNASEK, BAK1, PDCD5, ARHGDIA, CLEC2D, SRRM1, MYL6, RPL13, CARD16, NACA, UBE2F, PHPT1, DDX39A, KIF11, PCNA, HINT1, RRM2, HSPA5, LTB, PSMD8, LIG1, ARPC3, RFC4, RALY, TUBA1B, UBL5, RAB37, MRPL1, TMEM14A, IL32, INTS6, PSMB5, TNFAIP3, TMEM258, TLN1, ANP32B, NOSIP, RTKN2, ANKRD10, PSMD14, RPS27A, TAP1, PIM3, MRPS11, PSME2, PSMB9, RPS19, DNAJA1, ICAM2, ARPC1B, NDUFB1, DNPH1, HPRT1, ITGB2, FKBP5, YWHAZ, DBI, MGAT1, JAK1, KRT81, IGFLR1, IFITM2, CD300A, TNFRSF9, NMB, ADD1, RPS20, LYAR, PRDX1, RPL38, HERPUD1, APOL6, ACAP1, TXNDC17, ANXA6, PFN1, TNFRSF4, IRF9, FAM177A1, EIF4H, CENPX, ECH1, HNRNPK, MCM7, SPATS2L, LIME1, ISG20, ENO1, RGS16, NDUFC2, SARNP, ITM2B, HNRNPM, HELZ2, RORA, PPDPF, SLC5A3, BTG2, CDKN3, RPL39, SAMD9, HNRNPA0, TOMM5, SARAF, WDR1, RPS10, ZFP36L2, CRYBG1, C16orf54, MYC, GZMB, EID1, G3BP2, CD160, TNFRSF1A, TFDP2, RGS2, RHOC, SMC3, RPLP2, RPS17, HELLS, TNFSF10, MYDGF, PTPRE, ADI1, COX17, CD28, BCO2, HMGN2, IFI27L1, PTPN7, ATP5ME, ELOB, PTP4A3, WIPF1, DCTPP1, RPL19, UBE2L3, B3GNT7, GNPTAB, TRMT112, RPL22L1, E2F1, CCR6, ERN1, HSPA1A, RPL10, COX7B, SELENOH, UBE2L6, HLA-F, CASP4, TUBB4B, ROCK1, IL2RG, EIF4A3, SH3BGRL3, SRGN, UBE2S, EIF4A1, TAPBP, CD70, SUSD3, RPL27, NR3C1, MCTP2, RBBP4, CYSLTR1, CASP1, IQGAP1, TMBIM6, RNPS1, WDR74, STK17A, SKA2, HSP90B1, STK17B, EIF4A2, NDUFAF3, HMGA1, MPG, SYTL1, CD52, ACAT2, TIMM10, HMGB1, VDAC3, PHACTR2, RPL32, FHIT, ABRACL, MEA1, LMNB1, STMN1, MT1E, RAB5C, PSMA6, RPL27A, CDCA3, DDB2, CCDC69, IFITM3, DNMT1, SEC61G, SYNE2, ARF1, CENPS, CXXC5, GTF3C1, MCM2, GPAA1, CD2, EEF2, MT2A, SELENOT, PYCARD, PPP1R18, GEM, GZMH, IFI35, CHD9, SUPT16H, MRPL22, SLC43A3, CCT6A, TMEM14C, SSR4, OAS3, NDUFA13, RCAN3, POLD2, YPEL3, FKBP1A, PSMC6, FABP5, CCDC167, CMPK2, RPL13A, PATL2, PDCD1, EVI2B, MCM4, SMC1A, XBP1, RASSF4, AP1S1, CD247, LUC7L2, DONSON, HMGN3, ACP5, FANCI, LPCAT1, DYNLL1, UBE2I, RPIA, BIRC3, RAMP1, EZH2, BHLHE40, PPM1G, HERC1, PPP3CC, PARP14, CCDC85B, YWHAE, GNG2, RBM23, RPL9, RPL6, TPM3, TMX1, DYNC2I2, LIMD2, ILK, CLEC2B, RPL41, SVIP, PDAP1, PKMYT1, PA2G4, RER1, FYB1, HLA-DPB1, LCK, BANF1, SRSF3, INPP4B, PERP, SMC2, KLRF1, RPLP0, ACTB, XCL2, HIRIP3, RPS27, SIVA1, CISD3, SPON2, PSMB3, MYO1G, CD7, RPL23A, CCND3, SELL, ATP1A1, ARHGAP9, HPGD, ACTG1, DCTN3, ARMH1, SET, CD6, NRM, OPTN, UTRN, ABHD17A, CCNB2, LAYN, TMEM126A, PSMA2, RAC2, IGFL2, SUMO2, CDC20, IFIT1, FCGR3A, TRIM22, DPM2, SLAMF7, NHP2, RTN4, KIF23, SUN2, MX1, RBM8A, TMEM154, CISH, SH3BGRL, ATOX1, RPL17, ANXA4, SMS, POU2F2, SRPK2, PRKAR1A, SLC75A1, ACTR2, PTMA, UBC, SLC16A3, SNRPF, CCL3, ATF3, AP3M2, SASH3, N4BP2L2, FDPS, FAM111B, TEX30, MAF1, POLR3GL, RBM39, PRMT9, CYB5B, SERPINB6, ARPC5L, KNL1, LY96, ATP1B3, OAZ1, LGALS3, TALDO1, RPL18, RPL14, CD164, ST6GALNAC6, TSPAN32, DHRS7, NR4A2, FOXP1, RPL36A, COX7A2, PIM2, KLRB1, DUT, XCL1, UCP2, JUND, CENPU, SESN1, DNAJB11, HSP90AA1, RPA3, HSD17B10, HAVCR2, HLA-DMA

Column: 44161_2023_295_MOESM4_ESM.xlsx-filtered_markers_Lymphoid-Unnamed_3
Genes (1514): PPP1CC, NOP56, PCNA, CYTH1, CARD16, RHOG, CCR6, CYSLTR1, ITGA4, JUN, ADGRE5, G6PD, GZMB, SLC75A1, G0S2, RSL1D1, PDAP1, CACYBP, NUF2, ABI3, PPIA, ATP6V0E1, YWHAZ, GBP2, STK17A, CD7, DNAJA1, EVI2A, CALR, KLF6, ATP5ME, CYB5B, RAB5IF, ACTG1, CRTAM, SAMHD1, UGP2, ATF7IP2, C1orf35, ARHGAP11A-SCG5, ZFP36L2, HSPE1, ARHGAP9, PTPRCAP, ZFP36, LDHB, ITGB1BP1, ANXA2, PSMD14, RMI2, NAXE, DCTPP1, RPS27L, TSC22D3, S100A4, OASL, SESN1, FIBP, BTG2, RPA1, HSH2D, CBX5, TANK, ITGB2, CDCA5, EMB, DHRS3, ZNHIT1, ZFP36L1, UBL5, TPI1, LAT, LGALS3, VPS37B, ACTR3, TSEN54, SIT1, CMC2, CSTB, RFC2, RAB29, EMP3, LCP1, PYHIN1, RAP1B, RPL7, NFE2L2, SATB1, TROAP, NME2, LUC7L3, RGS16, ID2, PTGDR, DTL, OAS3, MTHFD2, XRCC6, MAPK1, ATP6V1F, HTATIP2, RAB37, CLU, RAB5C, LSM5, TRIR, HRH2, G3BP2, NPRL2, PTPN18, EIF3L, RPL35A, CCND3, KLRD1, COXFA4, IMMT, HSBP1, CCDC107, TCF25, NUB1, LYAR, HPGD, PHACTR2, TAGLN2, CD58, RPL26, ZNF292, GIMAP5, YEATS4, COPS9, TIMP1, ACTL6A, AZI2, TMEM109, RPL37, TSPO, DUSP4, RGS1, UCP2, TMEM126A, PRC1, NDUFS6, TNFRSF4, HINT1, RFC4, HIRIP3, FBXO5, CD52, LRR1, RTN4, DEK, MRPS24, SEPTIN7, NMI, RPS19, TNFAIP3, CREM, SRGN, ELOC, SEM1, PPP3CC, NASP, CENPM, MCM4, PTGES3, CD244, GZMK, RFC1, IRF2BP2, EEF2, ZDHHC12, NDUFB2, AREG, RORA, CLIC3, RAPGEF6, CENPE, POC1A, PDE4D, RAB11FIP1, PRDX1, EIF5, ARL6IP5, STOM, PRDM1, PFKFB3, HELLS, RPL39, PPIB, CENPS, PSMA2, COMMD7, LCK, MIB2, MCM6, TPR, BZW1, CCNG2, PLEKHF1, TXN, TUBG1, SRP14, SLC16A3, TXNDC17, TOMM7, CTSD, ODF2L, DEPDC1B, ADTRP, AP3M2, CCNB2, BSG, EIF4A3, ATP5MF, TNFRSF1A, EFHD2, MPC2, PSMA1, SUMO3, SUMO2, BRCA2, MYBL1, SEPTIN1, CDCA4, POU2F2, EIF3E, IL7R, NT5C3A, PSMB5, RAD21, SLC15A4, PARPBP, POLR3K, ARHGDIB, TMSB4X, CASP1, BLOC1S1, CD3D, GAPDH, ZWINT, IFI35, RCAN3, SIRPG, STAT3, GTF3C6, COX6B1, TMSB10, BEX3, SGO2, GPR183, FOSB, CLDND1, PLSCR1, SNRPD1, HAVCR2, FAM177A1, SVIP, KLRB1, RPS3, EEF1E1, BTN3A2, BAX, LIME1, RPL27, SARNP, CD82, HNRNPM, MAP3K8, GGH, LSM4, RHOA, FMNL1, C16orf54, ARPC5L, DNAJC15, TLE5, RPL10, MRPL51, RPL18A, ACOT7, GNPTAB, TMPO, FKBP8, C1orf162, GNG10, MCM5, LMNB1, SRP19, HDAC2, CCT6A, TUBB4B, SNRPF, OAZ1, OXNAD1, DNMT1, TRABD2A, NDUFB6, PRF1, SKA2, CXXC5, GNLY, CD6, TIGIT, PDIA6, ARPC5, RPL13, RPS4X, RPS23, SSR4, PRELID1, CD40LG, CNIH1, TOMM5, AKNA, NAA38, FDPS, RPL6, RER1, INPP4B, CDK4, TALDO1, SUZ12, OCIAD2, IL6ST, MZT2A, STAT1, REL, CDK2AP2, PPP1CA, IDS, IFIT2, GIMAP4, ARL6IP6, SLA2, CORO1A, RPLP0, FAU, EXOSC8, BCL2L12, ZEB2, EIF4A1, MGAT4A, FERMT3, NOP10, EID1, CNP, SRSF9, SH3GLB1, SASH3, CKLF, TXK, PDIA3, SERPINB6, KLRC1, ARL5A, GLRX, IFT25, NDFIP2, MCM2, JUND, CALM3, ATP5PF, CD53, CHMP1B, POP7, MTPN, APLP2, TTC39C, SLBP, RPA3, ARID5A, UBE2F, LYPLA1, FAM111B, BACC1, TPM3, FGFBP2, VAMP8, CDC6, LAMTOR5, CD8B, EVI2B, HMGA1, CTSW, PAFAH1B3, TBC1D10C, FLNA, YWHAH, ESCO2, IFNG, AQP3, TMIGD2, PGM2L1, FXYD5, RNASEK, RPLP2, AP2S1, MYL12A, SRSF3, ISCA1, CAPN12, MIS18BP1, PPP4C, FTL, TRAPPC1, PTPRE, RPL30, SYPL1, XBP1, SPON2, BRK1, PASK, UQCR10, LDB2, PYCARD, FAS, PPP1R2, BCO2, MRPS6, ERN1, RUNX3, ANKRD28, TMEM50A, DPP4, BIRC5, SPCS2, TSPAN32, CDC42SE1, BATF, NUTF2, BTLA, ADGRG1, MCM10, GDI2, GGCT, SFXN1, RBCK1, RPL38, CTLA4, RASSF4, MAL, RPL4, CD74, ADAR, TNFSF8, ICA1, DNAJC9, TERF2IP, COX7C, CXCL13, PSTPIP1, IGFLR1, RPL28, SP110, FRMD4B, ARPC3, FABP5, TMEM154, NUDT5, SELPLG, NUSAP1, NABP1, UQCC2, TMEM14A, APMAP, C12orf57, PRKCH, ACTB, CDKN2A, MPRIP, MT1F, NDUFC1, RPS29, S1PR4, DUSP1, RTKN2, PSMC1, AURKAIP1, TTC38, LY96, SMC4, OAS2, MRPS16, EVL, DUSP5, PTPN22, CD28, CMPK2, LMO4, SNRPD3, HMGB3, FKBP5, BARD1, SH2D1B, SELENOT, PSIP1, EIF2AK2, FOXP1, CD160, OFD1, B3GNT7, ZNRF1, CD79B, CYBA, IMPDH2, ABHD17A, LAMP1, WDR74, TXNIP, CST7, RBM8A, HSPB1, FOS, CARHSP1, SLC25A5, POLR2L, HMGN3, TUBA1C, GZMM, SP100, NDUFC2, FKBP1A, VDAC1, DUSP2, SAT1, RPL32, RABAC1, CXCR3, TRAT1, CCT4, TMBIM6, FANCI, CAPG, RPS6, RFC5, THEMIS2, SLC5A3, CD2, SUSD3, DLGAP5, MT1X, CELF2, RALY, KLRF1, NDUFA9, PLAAT4, HOPX, RPL21, PPDPF, CD3E, WDR76, SPN, GSTO1, STAM, IFITM3, PSAP, HSPA5, LMAN2, UBC, DUSP10, TPX2, GYPC, UQCRH, TNFRSF18, P4HB, PGAM1, OSTF1, ANXA1, RPL17, HERC1, POLR3GL, SLC2A3, SMC1A, NTMT1, CDCA8, PELI1, GADD45G, SDF2L1, TMEM59, STAG3, CCDC12, FLT3LG, SAMD9L, MRPS11, GYG1, ANXA6, USP15, CLTA, ZBP1, IL4I1, GPR65, PHTF2, JAK1, PHPT1, PTTG1, PKM, APOL6, MT2A, RNF167, GALM, CITED2, VAMP5, CISH, NAA50, PARP9, SUB1, E2F1, ORC6, SKAP1, TEX30, RPL18, KIF22, DNAJB1, CHMP2A, WIPF1, TYMS, ARMH1, RPL24, CDK2, PTPN11, TBC1D4, PDLIM2, SEC11C, TMEM9B, IER2, PCLAF, NCR3LG1, SH2D2A, HELZ2, RPL3, RAD51, CD4, APOBEC3G, RBM39, RASSF5, CDC20, NACA, UBE2B, NDUFB1, NUCB2, LASP1, ISG20, NUDT21, GHITM, RPS15A, CCR7, SHISA5, SH3BP5, HMMR, MGAT1, SAMSN1, SYTL1, LMNA, TNFRSF9, SPOCK2, SHFL, PSMD8, PLEK, LEF1, IER3IP1, CAPZB, SPATS2L, PSMA4, ATP6V0B, ITM2C, COX7A2, JTB, RNF213, RPL11, RPL19, RPS4Y1, MAF1, ARID5B, BCL11B, RPL22L1, PRDX6, ENY2, ERH, TMEM70, SRSF2, NSD3, BIN2, RILPL2, CDCA3, N4BP1, CLEC2D, ACAA2, SEC61B, POMP, KLRC2, SUPT4H1, LGALS9, CHCHD2, SELENOS, HSP90AA1, NDUFA13, PLAC8, PRDX3, SRRM1, PCMT1, GRAP2, IFI44L, ARL4A, PERP, ATP6AP2, TENT5C, RNASET2, PPP1R15A, SUPT16H, ROMO1, FOXP3, MYO1F, HMGN2, COPS3, DYNLL1, FEN1, CMTM7, CAPZA1, HNRNPA0, SGO1, MT1E, RAB8A, FGR, S100A11, LITAF, COX6A1, MAF, SH2D1A, ADRM1, IFI16, RGCC, KLRK1, SERPINB9, MYC, SRPK2, GBP5, UBE2A, ANXA4, MPG, EOMES, AGTRAP, NHP2, PLK1, RNF19A, CALM2, AKAP13, PAXX, SNRPE, EIF3H, HNRNPF, DBI, SIVA1, TCF7, ARPC2, CD27, PFN1, PHF19, GADD45B, ARHGEF3, BOLA3, PSMB6, LIMA1, SKAP2, CAP1, DDIT4, RASSF1, CBX1, ARL4C, SELENOH, VASP, RTN3, TFDP1, ITGB7, UBE2T, ZFAND6, DTYMK, MAP1LC3B, NCAPH2, POLR2G, CKS1B, CDV3, RAD51C, UBE2L3, HCST, ICAM2, HAPLN3, HIGD2A, COTL1, CHAF1A, PARK7, DDX60, RHOH, KNL1, VBP1, UBE2S, EIF2S3, HACD1, JUNB, LAYN, ISCU, EPSTI1, GPX4, PNRC1, STAT2, CD247, CTSA, ASPM, CEMIP2, APOBEC3H, RPL27A, IL2RG, MAST4, ITGB3BP, RPLP1, CIP2A, YPEL5, RNASEH2B, NAMPT, CEP57, COPE, UQCR11, ITGAE, ICOS, IRF1, RPL41, BUD31, SRSF10, RACK1, ATAD2, LSM7, PDLIM1, PHF5A, SYNE2, PRDX5, CD38, IFNGR1, HNRNPA3, HELZ, KIF11, SLC25A6, FTH1, ERGIC1, RHEB, ATP5MC3, CD3G, MCM7, PSMA6, NOP53, USP18, RPS21, TFDP2, MKI67, MZT2B, PRPS1, CXCR6, MXD3, ZNF331, HSPD1, TACC3, ADD1, ROCK1, NUDT1, CD44, KRTCAP2, ZAP70, UTRN, ATAD5, NDUFB7, TLN1, BAZ1B, CCDC69, LIMS1, SET, SERBP1, KLF2, NFKBID, IL21, KIF23, TMCO1, UBE2N, MTHFD1, N4BP2L2, SCP2, XCL1, ANP32B, CD200, PTP4A2, RBM23, NAP1L1, GIMAP1, NME3, ATP1B3, LBH, TMED2, MRPL1, PRDX2, RPS20, UBE2C, ACTR2, RIGI, TRMT112, RBX1, SLC43A3, IRF8, IFITM1, DDB2, IL2RB, SFT2D1, RPL23, AHI1, SARAF, UQCRB, NUCLEOLIN, COX6C, DHRS7, FYB1, SEPTIN6, RPS2, SNRNP25, DCTN3, RPS5, JAML, TK1, MND1, MTDH, RPN2, SPRY2, GSTK1, VPS29, MZT1, MYH9, ITGAL, GUK1, BRCA1, ATF3, PIP4K2A, CBX3, HNRNPC, PSMC3, DONSON, NDUFB10, PIK3R1, MYO1G, IKZF2, ATP5MG, NHERF1, PET100, ATP5MC1, TBCB, YBX1, TRAF1, FANK1, SMAP2, SLAMF7, MCTP2, COX7B, CENPU, RHBDD2, CD70, RPS10, HLA-DRB5, CD99, RBPJ, RPL31, SNRPG, SYTL3, IGFL2, AKR1C3, MAD2L2, MOB4, TOB1, FAM89B, GSTP1, SARDH, NUDC, RRM2, CD2BP2, PBK, GIMAP6, PIM1, PGK1, PPP2R5C, RNF7, TMEM106C, DDX39A, NFKBIA, HAT1, BHLHE40, LAT2, WDR83OS, TUBA4A, CLSPN, GPATCH8, SERPINB1, MCM3, EGR1, DNAJB9, SH3YL1, FCRL6, SYNE1, SOD1, CCT2, IL23R, ITM2B, MAD2L1, HMGB2, ATOX1, VOPP1, EIF4EBP1, RPS8, VIM, PTGER2, PA2G4, POLR2K, KPNB1, NCAM1, CALM1, MRPL22, PSMB2, NDUFS8, SOCS3, RAB27A, PTMA, PILRB, MANF, SSNA1, RPL29, CDC42, UPP1, APOLD1, TNFSF10, TMED10, CD96, NR3C1, CHMP5, TIMM10, ATP6V0C, SERINC5, SRP9, ENO1, MYADM, PTPN4, ARF6, AOAH, COX5A, TMED9, UNG, SLAMF1, HELB, F2R, RPS14, CDK1, RPS3A, NPM1, GZMA, USP1, TYROBP, CENPW, COX17, COX8A, NCAPG, MBD4, THADA, RPS7, VDAC3, CRYBG1, AHNAK, NCOR1, CX3CR1, EEF1G, GABARAPL1, NR4A2, CENPH, ILK, SMS, PCBP2, RPL9, BIRC3, PSMD13, MYL6, NDUFV2, FCER1G, PLEKHA1, PMVK, S1PR5, IFIT1, CD300A, APOBEC3C, MCUB, TNFAIP8, ENSA, YWHAQ, CD59, SLA, NKG7, SMCHD1, PEBP1, SLC25A3, NDUFA12, CENPK, LAGE3, GADD45A, TLE4, CDCA7, IQGAP1, NDUFA2, LUC7L2, RSAD2, EIF3G, CTSC, CASP4, ARL6IP1, RRM1, PRIM1, TNFSF14, STK38, PDE4B, NUCKS1, PRKAR1A, SMCO4, GBP1, RPS13, RPL10A, MATK, TCIRG1, IL32, BANF1, ST6GALNAC6, SSRP1, METTL8, FOXO1, HMGB1, NME1, ANKRD10, BTG1, SPRY1, TNFRSF1B, CHD9, XAF1, BPGM, PHLDA1, MAGEH1, GIMAP7, LEPROTL1, HJURP, SF3B6, RBBP7, TIMM8B, YWHAB, POLD3, FAM3C, MELK, CD48, PARP10, RAD51AP1, EZR, CXCR4, SH3BGRL3, FASLG, RPS16, PARP14, PFDN5, RPL14, HCLS1, GPR171, OAS1, TMX1, CLEC2B, RIPOR2, LSM6, POLE3, STMN1, TAGAP, AKIRIN2, PBXIP1, CENPF, DDX60L, PMAIP1, SMC2, KRT86, NDUFB3, GPAA1, RHOC, GUSB, RPL22, CISD1, ANAPC11, TLE1, SEC61G, ALOX5AP, ANXA2R, CDKN1B, HACD3, CD164, UHRF1, EEF1A1, MYDGF, ELOB, MIEN1, DNPH1, YPEL3, DCXR, NFKBIZ, FKBP11, ILF2, S100A10, CD47, ACADVL, HSP90B1, RPL39L, PTPN6, RPS28, BEX4, TADA3, CORO1B, SCAND1, DUT, ATP5F1E, HDDC2, CD8A, IL10RA, C1GALT1, CHEK1, AP1S1, CCT8, CKAP2L, PHF11, SNRPA, MCL1, STK10, NDUFA7, CENPN, PSMB10, SLFN5, RNASEH2C, PDCD5, PSMA7, TRIM22, PIK3IP1, ZBTB16, COMMD8, LAG3, VRK1, LSM3, PLIN2, CD84, LAPTM4A, CCDC85B, CD83, BAK1, BUB3, TIAM1, PSMC6, PIN1, ATM, CD63, UBE2I, RAC2, XRCC5, CDKN3, CHST12, ZC3H12A, EZH2, FAM111A, GLIPR2, LAPTM5, MRPL11, TLK1, CCDC34, ADSL, UBB, ARF1, RAN, SAMD9, PLAAT3, PPM1K, SESN3, HNRNPA2B1, BST2, LAP3, ZNF831, TGFB1, CCDC167, TMEM258, RGS10, SAMD3, PPA1, POLD2, ACYP1, RPIA, LYST, KPNA2, RAMP1, MRPL12, MRPL52, UFM1, PTPN7, NMB, IVNS1ABP, ST13, PRMT2, DNAJB11, GTF2F2, IL18RAP, HPRT1, CAPN2, CCL3L3, KLRG1, ZNF683, CDC42EP3, SNRPB, CD55, UQCRQ, MX1, JPT1, C12orf75, IDH2, NGRN, CTBP2, ITM2A, IFIT5, NR4A1, RPA2, TNFRSF25, PKMYT1, UBE2L6, CCNA2, SELL, GINS2, RBBP4, NDUFB11, IKZF3, RANBP1, PIM3, RPL34, RPL5, RACGAP1, MEA1, ERP29, TUBA1B, STOML2, CDKN1A, TECR, HDAC1, GEM, IDI1, ANXA5, DSTN, PTGER4, RBMS1, CRIP1, HNRNPD, PRMT9, ARPP19, SAE1, CCL20, GTF3C1, ACP5, WDR1, RPL36, ANP32E, ADRB2, TPST2, GNG5, ABCB1, PIM2, RPS12, CD69, TSTD1, TMEM107, ORMDL2, GNA15, CDT1, RAP1A, EML4, GTSE1, DOK2, OPTN, RPL35, SMC3, RTP4, IFIT3, ABRACL, RPL12, NONO, PLP2, IL2RA, PTMS, LIMD2, TBX21, C1orf21, REEP5, SEC11A, PABPC1, RPL8, LCP2, TPT1, PARP8, HNRNPK, SH3BGRL, IGFBP7, RGS2, ARPC4, RPL23A, C1orf56, ADAM8, DPM2, RPL36A, MYL12B, ATP1A1, GNG2, GK5, SRSF4, EBP, CEP78, ENTPD1, PDCD4, CD226, EIF4H, VSIR, TAPBPL, LIG1, KRT81, PPIH, ACAT2, SRI, FHIT, GMNN, PSMA5, MBP, HERPUD1, CFL1, CENPX, S100A6, ISG15, LPAR6, STK17B, HMGN1, NDUFAF3, DHFR, GZMH, PTPN12, HNRNPAB, AURKB, PPM1G, PTGDS, NOSIP, MGST3, ATP5F1C, RPL37A, MX2, HADH, SERF2, TMEM123, CD320, NCF1, TSHZ2, LGALS1, SRSF7, BAZ1A, XCL2, ARHGAP30, MSN, PRR5L, DRAP1, CKAP2, CNN2, CKS2, NDC80, NINJ1, MTHFD2L, SLC4A10, KLRC3, RPS27A, RPL13A, CEBPD, HINT2, STARD3NL, EIF4A2, CMC1, SUN2, IL16, CIAO2B, CD5, CEP55, HERC5, IFI44, TPM4, ADD3, TMEM243, HSD17B10, KIF20B, TOP2A, GATA3, DYNLRB1, INTS6, ARPC1B, IFITM2, RNPS1, ARHGDIA, IFI6, TYMP, P2RY10, DNAJB6, CFLAR, FCGR3A, PRSS23, RPS15, MIIP, RHOF, RPSA, SPC24, ITGB1, RPS27
